Gene lists read by software from the paper's tables and supplementary files (Rummagene). Names were converted to human gene symbols, whatever the organism studied; row order is not kept.

Genes (6): ADSL, ATIC, GART, PAICS, PFAS, PPAT
Column: v1.xml-Table_1-Gene_symbol

Paper: PMC4151177
